Paper: PMC6033950
Gene lists read by software from the paper's tables and supplementary files (Rummagene). Names were converted to human gene symbols, whatever the organism studied; row order is not kept.

Column: 41598_2018_28395_MOESM2_ESM.xlsx-Table_S1-Gene_Symbol
Caption: (p < 0.05) by differentially phosphorylated CIs for EE2 and LNG, respectively (Supplementary Table **S4**)  Supplementary Tables
Genes (1933): AAGAB, AARS1, AASDH, ABCA1, ABCA4, ABCB4, ABCC1, ABCC10, ABCC3, ABCC5, ABCC6, ABCD4, ABCG1, ABCG5, ABHD14B, ABHD2, ABI1, ABI2, ABL2, ABR, ABRAXAS1, ABTB3, ACACB, ACAD9, ACADS, ACADSB, ACAT2, ACIN1, ACLY, ACOT9, ACOXL, ACSBG1, ACSF3, ACSL3, ACSL6, ACSS2, ACVR1B, ADAM11, ADAM12, ADAM23, ADAMTS13, ADAMTS2, ADAMTS9, ADCK5, ADCY3, ADCY6, ADCY7, ADCY8, ADD1, ADGB, ADGRG2, ADGRL1, ADNP, ADRA1B, ADRB3, ADSL, ADSS2, AFAP1L1, AFAP1L2, AGAP2, AGFG1, AGL, AGRN, AGTR1, AHCTF1, AHDC1, AHI1, AHNAK, AIFM2, AIPL1, AJM1, AKAP1, AKAP13, AKAP9, AKT3, ALDH16A1, ALDH3A2, ALDH8A1, ALDOC, ALK, ALKBH5, ALMS1, ALPI, ALPK2, ALPK3, ALS2, ALX4, AMBRA1, AMOTL1, ANAPC2, ANK2, ANK3, ANKAR, ANKEF1, ANKHD1, ANKIB1, ANKRD11, ANKRD30B, ANKRD37, ANKS4B, ANLN, ANO10, ANPEP, ANXA1, ANXA11, AP1S1, AP2M1, AP3B2, AP4E1, AP4M1, APBA2, APC, APC2, APEH, APOB, ARFGEF2, ARHGAP11A, ARHGAP21, ARHGAP22, ARHGAP23, ARHGAP25, ARHGAP28, ARHGAP29, ARHGAP4, ARHGAP45, ARHGAP9, ARHGEF1, ARHGEF10L, ARHGEF11, ARHGEF12, ARHGEF16, ARHGEF3, ARHGEF39, ARHGEF4, ARHGEF7, ARID1A, ARID1B, ARID2, ARID3B, ARID4B, ARID5B, ARMC1, ARMC5, ARMC9, ARPC3, ARPC5L, ARVCF, ASAH2, ASAP1, ASB16, ASH2L, ASIC1, ASPG, ASPM, ASPNAT, ASTL, ATAD5, ATF7IP, ATIC, ATP10D, ATP1A1, ATP23, ATP5F1A, ATP6V0A2, ATP6V1B2, ATP6V1C1, ATP6V1E1, ATR, ATRX, ATXN2L, ATXN7, ATXN7L1, AVPR1A, AXDND1, AXIN2, B3GNT9, B4GALNT1, B4GALNT4, B4GALT2, B4GALT3, BACH2, BAG6, BAHCC1, BAIAP2L1, BAIAP3, BARD1, BASP1, BAZ2B, BBOF1, BBS1, BCAN, BCAT2, BCKDHA, BCL11A, BCLAF3, BCO1, BCO2, BCORL1, BCR, BEGAIN, BFSP2, BICD2, BICRAL, BIN2, BLM, BLNK, BLOC1S3, BLTP1, BLVRA, BMAL1, BMERB1, BMPR1A, BNIP2, BOC, BOD1, BPTF, BRD3, BRD4, BRD7, BRIP1, BTAF1, BTBD10, BTBD2, BTBD6, BTN1A1, BUB1B, C10orf90, C22orf23, C2CD3, C3, C6, C7orf57, C8orf82, CA6, CA8, CACHD1, CACNA1A, CACNA1B, CACNA1D, CACNA1E, CACNA1H, CACNA2D4, CACNB1, CAD, CADM3, CALD1, CALM1, CAMK2D, CAMSAP3, CAPSL, CARD11, CARD19, CARM1, CARMIL1, CASD1, CASK, CASKIN1, CASP10, CASZ1, CBLC, CBX5, CBX6, CBX8, CCDC106, CCDC13, CCDC150, CCDC171, CCDC30, CCDC32, CCDC33, CCDC39, CCDC57, CCDC80, CCDC88A, CCDC88B, CCHCR1, CCND2, CCNI, CCNI2, CCNJ, CCR9, CCSAP, CCT4, CCT5, CD2BP2, CD74, CDAN1, CDC123, CDC14A, CDC14B, CDC5L, CDCA3, CDH11, CDH18, CDK10, CDKAL1, CDKN1B, CELSR1, CELSR2, CELSR3, CEMIP2, CENPE, CENPF, CENPH, CENPI, CENPP, CENPT, CEP128, CEP152, CEP170, CEP170B, CEP192, CEP290, CEP350, CEP41, CEP57, CEP57L1, CEP68, CEP89, CEPT1, CFAP119, CFAP206, CFAP251, CFAP61, CFI, CHAC2, CHCHD6, CHD2, CHD7, CHDH, CHEK2, CHMP2B, CHN2, CHP1, CHPF2, CHRM4, CHRNA1, CHRNA9, CHST10, CIAO3, CIC, CIITA, CINP, CIP2A, CKAP2L, CKAP5, CKB, CLASP2, CLCC1, CLCN7, CLCNKA, CLIP1, CLSTN1, CLVS2, CMKLR1, CMTR2, CNGA2, CNNM4, CNOT10, CNOT4, CNOT6L, CNTLN, CNTN4, CNTNAP2, CNTNAP5, COA8, COG1, COG6, COIL, COL11A1, COL12A1, COL16A1, COL1A1, COL27A1, COL5A2, COL6A3, COL8A2, COLGALT1, COMMD6, COPA, COPS6, COQ5, CORO2B, COTL1, COX16, CP, CPA4, CPA6, CPEB3, CPLANE1, CPNE5, CPSF1, CPXM1, CRB2, CREB3, CREB5, CREBBP, CREBRF, CRMP1, CRY1, CRYBB3, CSMD1, CSMD2, CSNK1D, CSNK1G2, CSNK2A2, CSPG4, CSPG5, CSPP1, CST3, CSTF1, CTC1, CTIF, CTSZ, CTTNBP2NL, CTXN2, CUL1, CXXC1, CXorf65, CYB5B, CYFIP1, CYP1A1, CYP27A1, CYP27C1, CYP2J2, CYP3A7, CYP51A1, CYP7B1, DAB1, DAB2, DACT2, DAZAP2, DCAF1, DCAF13, DCAF5, DCLK1, DCLK2, DCLRE1A, DCP1B, DCTN1, DCUN1D2, DDRGK1, DDX10, DDX19B, DDX31, DDX43, DDX47, DDX49, DEAF1, DEF6, DENND3, DENND4C, DEPDC7, DES, DESI1, DGKA, DGKZ, DGUOK, DHFR, DHRS13, DHX29, DHX30, DHX33, DHX36, DIDO1, DIO1, DIP2C, DIS3, DIS3L, DISP2, DKK2, DLEU7, DLGAP2, DLGAP4, DLGAP5, DLX2, DMTN, DMXL2, DNA2, DNAAF4, DNAH11, DNAH2, DNAH7, DNAH9, DNAI7, DNAJA3, DNAJB12, DNAJB6, DNAJC10, DNAJC17, DNASE1, DNMBP, DNMT1, DNMT3A, DOCK1, DOCK10, DOK6, DPYSL2, DPYSL3, DRAM1, DRC11, DRC4, DRC7, DRG2, DROSHA, DSCAM, DSCAML1, DSP, DST, DTL, DTNB, DUS2, DUSP2, DUT, DYNC1H1, DYSF, DZIP1, E2F6, E2F8, EBAG9, ECD, ECI1, EDA, EDC3, EDC4, EEF1D, EEFSEC, EFNB3, EFR3A, EFR3B, EGF, EGFL6, EHBP1, EHMT1, EIF2S2, EIF3J, EIF4B, EIF4G1, EIF4G2, ELAVL4, ELF1, ELFN1, ELOA, ELOB, ELP4, EMILIN1, EMILIN3, EMX1, ENO1, ENO4, ENOX1, ENPEP, ENPP2, ENPP7, ENTPD2, ENTPD4, ENTREP3, EOMES, EP300, EP400, EPG5, EPHA2, EPHA4, EPHB2, EPHB4, EPHX1, EPM2A, EPN1, EPN3, EPPK1, EPX, ERAP1, ERAP2, ERBB3, ERBB4, ERCC3, ERCC6L, ERG, ERI1, ERI2, ERN1, ERO1A, ERRFI1, ESCO2, ESM1, ESPL1, ETAA1, ETFDH, ETNPPL, EVI5, EVPL, EXO5, EXOC2, EXOC3, EXOC3L2, EXOC3L4, EXOC5, EXT1, EXT2, F3, F5, FAF1, FAF2, FAM110B, FAM114A1, FAM13A, FAM13B, FAM184A, FAM193A, FAM20B, FAM217B, FAM234A, FAM3C, FAM78B, FANCI, FAR1, FARP1, FASTKD3, FAT2, FAT3, FBN2, FBP1, FBXL6, FBXO15, FBXO28, FBXO4, FBXO43, FBXW7, FCHSD2, FEM1A, FER, FGD3, FGD4, FGD5, FGFR1, FGFR3, FGFR4, FGGY, FGL2, FHAD1, FHDC1, FHIP1B, FHOD1, FILIP1, FKBP10, FLNA, FLT3, FN1, FN3KRP, FNDC1, FNDC3B, FOSB, FOXE3, FOXK2, FOXN2, FOXP1, FOXP2, FREM2, FRMD4A, FRY, FSD1, FSIP1, FZD9, GABPA, GABRA5, GABRA6, GABRR1, GABRR3, GAD2, GAL, GALE, GALNT13, GAS7, GATAD2B, GATB, GBP6, GCAT, GCGR, GDF15, GDF9, GFM1, GGH, GGNBP2, GGT1, GGT5, GJB2, GK5, GLI2, GLIS2, GLS2, GMEB1, GNL3, GOLGA1, GOLGA3, GOLGA4, GOLGA7B, GOLGB1, GOLPH3, GORAB, GORASP1, GPATCH8, GPN1, GPR160, GPR179, GPR37, GPR39, GPRIN3, GPSM2, GRAMD1B, GRAMD1C, GRAMD4, GRB10, GREB1, GRHL1, GRHPR, GRIA1, GRIA4, GRIK1, GRIN1, GRIN2B, GRIN2D, GRIPAP1, GRK4, GRN, GRPEL2, GSE1, GSN, GSS, GSTA2, GSTK1, GSTM3, GTPBP1, GUCY1B1, GUK1, GYS2, H1-6, H2AZ2, H6PD, HACD3, HADHB, HAT1, HAUS4, HCN4, HDAC11, HEATR1, HEATR5A, HES6, HEY1, HHIPL2, HIF1A, HIP1R, HIPK1, HIVEP2, HIVEP3, HK1, HMGCR, HMGXB4, HMOX1, HMX3, HNF1B, HNF4G, HNRNPC, HNRNPM, HOXC13, HOXC6, HPS3, HPX, HRH1, HS3ST3B1, HSD17B1, HSD17B7, HSF2, HSF5, HSPA12A, HSPG2, HTRA1, HUWE1, HYDIN, HYKK, IARS2, IBTK, IDH3A, IER5, IFI44, IFT140, IFT54, IGF1R, IGF2BP2, IGSF10, IGSF9, ILDR1, ILDR2, IMPG2, INAVA, INO80, INO80C, INPP4A, INPP5D, INPPL1, INSL3, INTS3, IPO11, IPPK, IQCE, IQGAP2, IQSEC3, IRAG1, IRAK1BP1, IRAK4, IREB2, IRF1, IRF2BP2, IRF3, IRS2, IRX1, ISG15, ISG20L2, ITGA11, ITGA2B, ITGA5, ITM2B, ITPKB, ITPRID1, ITPRID2, IWS1, JADE1, JAG2, JMJD1C, JUN, JUNB, JUND, JUP, KALRN, KANK2, KANK4, KANSL3, KAT5, KAT6B, KATNIP, KBTBD12, KCNC1, KCNC3, KCNC4, KCND3, KCNH2, KCNH5, KCNQ5, KCNT1, KCTD16, KDM2A, KDM4A, KDM5B, KDM6B, KDM7A, KDR, KHDC4, KIAA0753, KIAA1217, KIAA1549, KIAA1614, KIDINS220, KIF13B, KIF14, KIF15, KIF19, KIF1B, KIF20B, KIF21A, KIF21B, KIF23, KIF2A, KIF7, KIRREL3, KISS1, KIT, KL, KLHL21, KLHL24, KLHL29, KLHL36, KLHL6, KLHL7, KMT2A, KMT2B, KMT2C, KMT2D, KMT2E, KMT5C, KNG1, KNTC1, KPNA5, KRT17, KSR1, LAMA2, LAMA3, LAMB3, LAMP1, LARP1, LARP1B, LARP4B, LARP7, LARS2, LCMT2, LCOR, LDAH, LDB1, LETM2, LFNG, LGALS1, LGALS9, LGI2, LGR4, LHX2, LIG1, LIG3, LIMS1, LINGO2, LIPH, LITAF, LMAN2L, LMTK2, LOXL2, LRAT, LRBA, LRFN2, LRG1, LRP1B, LRP2, LRP5, LRPAP1, LRPPRC, LRR1, LRRC14B, LRRC15, LRRC23, LRRC47, LRRC4C, LRRC56, LRRC8D, LRRFIP1, LRRFIP2, LRRIQ1, LRRN1, LRWD1, LSM14B, LTA4H, LTBP3, LUZP1, LYAR, LYN, LYSMD2, LYSMD3, LYST, LZTR1, LZTS2, M1AP, M6PR, MACC1, MACF1, MACROD2, MAD1L1, MAFB, MAN1A1, MAN2A1, MAN2B1, MANBA, MAP1A, MAP3K1, MAP3K12, MAP3K2, MAP4, MAP7D1, MAP7D3, MAPK7, MAPKAPK2, MAPKBP1, MAPRE3, MAPT, MARK3, MARK4, MASP2, MAST1, MAST2, MATR3, MBD2, MBOAT1, MBP, MCF2, MCF2L, MCM7, MCPH1, MDC1, MDFIC, MDK, MDM4, MDN1, ME3, MED17, MED22, MED26, MEF2C, MEIOB, MELK, MELTF, MEN1, MFGE8, MFHAS1, MGA, MIA3, MICAL1, MICALL2, MICU1, MID2, MIIP, MIS18BP1, MKI67, MKNK1, MLH1, MLH3, MLLT3, MLPH, MMAB, MMACHC, MMRN2, MOB2, MOGS, MORC4, MOSPD2, MOXD1, MPEG1, MPHOSPH8, MRNIP, MROH1, MRPL2, MRPL20, MRPL41, MRPL42, MRPL44, MRPS18C, MRPS2, MRPS31, MRTFA, MRTFB, MSGN1, MSH3, MSL2, MSLN, MSRB2, MTA2, MTCL2, MTDH, MTERF1, MTHFD1, MTNR1B, MTR, MTUS2, MTX1, MUSK, MX1, MXRA5, MYADML2, MYB, MYBPC1, MYBPC2, MYCBP2, MYF5, MYH4, MYH6, MYH7, MYH7B, MYH9, MYLK4, MYO15A, MYO18A, MYO1B, MYO5A, MYO5B, MYO7A, MYO9A, MYO9B, MYOC, MYOF, MYOM1, MYOZ3, MYT1, MYT1L, N4BP3, NAA15, NAA35, NAB1, NABP1, NACA, NAGLU, NANS, NAT1, NAT9, NAV3, NBEA, NCAM2, NCAN, NCAPD2, NCAPD3, NCBP3, NCK1, NCKAP1, NCKAP5L, NCOA3, NCOA5, NCOA6, NCOR2, NDC80, NDNF, NDST1, NDST2, NDUFA2, NEBL, NECTIN1, NEFM, NEK4, NEK7, NELFA, NEU4, NF1, NFATC3, NFKB2, NFYB, NGF, NHERF1, NHS, NIBAN2, NIN, NINL, NIPBL, NISCH, NKAP, NKRF, NKX2-1, NKX3-2, NLRX1, NMBR, NMT1, NNT, NOA1, NOCT, NOD2, NOL11, NOL12, NOLC1, NOP53, NOP58, NOS1, NOS1AP, NOS2, NOTCH1, NOXO1, NPB, NPDC1, NPHP1, NPHP4, NPR1, NR1D2, NR2C2, NR3C1, NRAP, NRG2, NRG3, NRGN, NRIP1, NRP1, NRXN3, NSD1, NUAK2, NUCB1, NUCKS1, NUCLEOLIN, NUDCD3, NUDT1, NUDT14, NUFIP2, NUMA1, NUP85, NXPH3, OBSCN, OBSL1, OC90, OCEL1, OCLN, OCRL, ODAD1, ODF2, OGDH, ONECUT1, ONECUT3, OPLAH, OPN4, ORAI1, ORC1, ORC2, OSBPL7, OSGIN1, OTOF, OTUD4, OTUD5, OXCT1, P2RX7, P2RY11, P3H1, P4HA1, P4HTM, PA2G4, PABPC1, PABPC3, PABPN1, PACRG, PACS1, PACS2, PAIP1, PALB2, PALM2AKAP2, PALS1, PAPLN, PAPPA, PAQR4, PAQR5, PARD3, PARD3B, PARN, PARP12, PARP14, PASK, PATL2, PAX6, PBRM1, PCDH18, PCDH9, PCDHA8, PCDHB3, PCED1A, PCF11, PCM1, PCNP, PCNT, PCNX1, PDCD11, PDCD4, PDCD5, PDE1C, PDE4C, PDE4DIP, PDE5A, PDE6H, PDE8B, PDF, PDIA3, PDLIM4, PDPK1, PDS5B, PDZRN4, PECR, PER1, PER2, PER3, PEX1, PEX6, PFAS, PFKL, PFKM, PHACTR2, PHACTR3, PHF12, PHF20, PHGDH, PHIP, PHKB, PHLDB1, PHRF1, PHTF1, PI4K2B, PIAS2, PIEZO1, PIGL, PIK3CB, PIK3CD, PIK3R1, PIK3R2, PIK3R6, PIN4, PINK1, PIP4K2A, PITPNA, PITPNM3, PKD1, PKHD1L1, PKP3, PLA2G12B, PLB1, PLCE1, PLCG1, PLCG2, PLEC, PLEK2, PLEKHA2, PLEKHA6, PLEKHG4B, PLEKHH1, PLEKHO1, PLK4, PLOD3, PLPP5, PLPPR4, PLXDC2, PLXNA3, PLXNB1, PMS2, POC1B, PODXL, POGZ, POLD1, POLDIP3, POLH, POLL, POLQ, POLR3E, POLR3F, POM121, POU3F3, PPARA, PPARD, PPFIBP1, PPIL4, PPL, PPM1D, PPM1H, PPP1R12C, PPP1R13B, PPP1R14A, PPP1R2, PPP1R36, PPP2R2B, PPP2R5D, PPP3CA, PPP6R2, PRCC, PRDX5, PRELID3B, PRF1, PRICKLE2, PRKG2, PRKRA, PRMT9, PROX1, PRR11, PRR12, PRR14, PRR18, PRRC2C, PRSS56, PSMA3, PSMC4, PSMC5, PSMD10, PSMF1, PTBP1, PTCD1, PTGS2, PTPN13, PTPN2, PTPN23, PTPRD, PTPRG, PTPRJ, PTPRO, PTPRZ1, PURB, PWWP2A, PYGB, PYGL, PYGO1, QKI, QRSL1, RAB11A, RAB11FIP5, RAB14, RAB20, RAB33A, RAB36, RAB3A, RAB5B, RAB6B, RAB8B, RABGAP1, RABGAP1L, RABGGTB, RABL6, RACGAP1, RAD51B, RAD9A, RADX, RAI1, RAI14, RANBP1, RANBP3, RANGAP1, RAP1GAP2, RAPGEF5, RASGEF1B, RASGRP4, RASL12, RASSF4, RASSF7, RAVER2, RB1, RBBP4, RBBP6, RBBP8NL, RBFA, RBFOX3, RBL1, RBM47, RBM4B, RBMS2, RBPMS, RCN3, RCOR3, RDH10, RECQL4, REEP6, REL, RERGL, RFC5, RFLNA, RFX3, RFX7, RGCC, RGS12, RGS14, RGS8, RHBDD2, RHBDF1, RHPN2, RIMKLB, RIMS1, RIMS2, RIMS3, RIOK1, RIOK2, RLF, RLIM, RNF121, RNF183, RNF212, RNF213, RNF222, ROBO1, ROBO2, ROBO3, RORC, RP1, RP9, RPA1, RPAP3, RPL15, RPL22L1, RPL30, RPL31, RPL35, RPP25L, RPRD1B, RPS28, RPS6KA2, RPSA, RRAD, RRAS2, RRM2, RSF1, RTKN2, RTL9, RTN3, RTP3, RUFY2, RUNX1T1, RUSF1, RYR1, S1PR4, S1PR5, SAC3D1, SACK1F, SACK1G, SACK1H, SACS, SALL4, SANBR, SART1, SATB1, SBF1, SBF2, SCAMP5, SCAPER, SCARA3, SCARB2, SCEL, SCG2, SCN8A, SCNM1, SCO1, SCRIB, SCRN2, SDCCAG8, SDHD, SDK1, SDSL, SEC16B, SEC23A, SEC23IP, SEC61B, SECISBP2, SELENON, SELP, SEMA3D, SEMA3F, SEMA4A, SEMA4C, SEMA4D, SEMA6D, SENP5, SEPTIN5, SEPTIN8, SERPINA7, SERPINB6, SETD1A, SETDB1, SETX, SF3A1, SFI1, SFMBT1, SFSWAP, SFXN2, SGCD, SGCE, SGPP1, SGSM2, SH2D4A, SH3BGRL, SH3GLB2, SH3RF2, SH3YL1, SHANK1, SHANK2, SHPRH, SHROOM3, SHTN1, SIK3, SIN3A, SIPA1, SIRT4, SIX3, SIX4, SKIC3, SLAIN1, SLBP, SLC12A2, SLC15A2, SLC17A5, SLC19A3, SLC1A4, SLC20A2, SLC24A3, SLC25A24, SLC25A38, SLC25A39, SLC25A6, SLC26A3, SLC26A6, SLC27A2, SLC2A1, SLC35E1, SLC35F2, SLC35F3, SLC37A2, SLC39A5, SLC39A9, SLC44A5, SLC47A1, SLC48A1, SLC4A1AP, SLC4A2, SLC60A2, SLC6A1, SLC6A8, SLC7A1, SLC7A14, SLC8A2, SLC9A6, SLCO1C1, SLF2, SLIT1, SLX4, SMARCD3, SMARCE1, SMC6, SMCHD1, SMCR8, SMG6, SMG7, SMIM19, SMPD4, SNAP91, SNAPC4, SNCG, SND1, SNRNP200, SNTB1, SNTB2, SNW1, SNX1, SNX18, SNX25, SNX9, SOBP, SOCS5, SOCS6, SORBS1, SORBS3, SORT1, SOS2, SOWAHD, SOX18, SOX5, SP2, SP9, SPACA6, SPATA2L, SPECC1L, SPEG, SPEN, SPICE1, SPIDR, SPIRE1, SPPL3, SPRED1, SPRTN, SPTBN2, SPTBN5, SPX, SRCAP, SRFBP1, SRRM4, SRRT, SRSF1, SRSF2, SRSF6, SSBP1, SSH2, ST14, ST3GAL3, ST8SIA6, STAG1, STAMBP, STARD8, STARD9, STK36, STMN1, STOX2, STPG2, STRA6, STRN4, STS, STX10, STX16, SUGP1, SULF1, SULT1A1, SUPT16H, SUPV3L1, SWT1, SYCP3, SYF2, SYN3, SYNDIG1L, SYNE1, SYNRG, SYP, SYT11, TACO1, TADA3, TAF1C, TAF4, TAF4B, TAF6L, TANC2, TASOR2, TASP1, TAX1BP1, TAX1BP3, TBC1D17, TBC1D22A, TBR1, TBX15, TBX22, TBX3, TCF19, TCF20, TCF4, TCIM, TCN2, TCP11L2, TCTN1, TDRD1, TDRD5, TDRD7, TDRD9, TEKTL1, TENT5C, TEP1, TERF2IP, TESC, TEX15, TFAP2A, TFAP2C, TGFBRAP1, THRAP3, TIAL1, TICRR, TIE1, TIMM17B, TIMM23, TIMM50, TJP3, TLE3, TLN1, TLR3, TLR7, TLR8, TM2D1, TM4SF4, TMCC3, TMEM108, TMEM131L, TMEM132C, TMEM132D, TMEM150C, TMEM196, TMEM209, TMEM63A, TMEM94, TMSB4X, TMTC4, TMX2, TNIK, TNPO2, TNRC6B, TNS1, TNS2, TNXB, TOB1, TOM1L2, TOMM34, TONSL, TOP2B, TOPBP1, TOPORS, TOX4, TP53, TP53BP2, TP53I11, TP63, TPD52, TPD52L2, TPGS1, TPR, TPST1, TRAK1, TRAP1, TRAPPC1, TRAPPC12, TRAPPC14, TRIM2, TRIM55, TRIO, TRIOBP, TRIP12, TRNAU1AP, TRPC4AP, TRPC5, TRPC6, TRPS1, TRPV1, TSC1, TSC2, TSEN54, TSGA10, TSHZ3, TSKU, TTBK1, TTBK2, TTC21B, TTC3, TTC39A, TTK, TTLL1, TTLL10, TTLL4, TTLL6, TTN, TUBA3E, TUBGCP6, TULP3, TULP4, TUT4, TXLNB, TXNDC16, TYK2, UACA, UAP1, UBA1, UBAP2L, UBE2D1, UBE2O, UBE3C, UBR2, UBR4, UBR5, UCK2, UCKL1, UFSP1, UGGT1, UGT2A3, ULK3, UNC13B, UNC45A, UNC5D, UNCX, USP18, USP19, USP32, USP34, USP37, USP39, USP43, USP5, USP54, USP9X, UST, VAMP8, VAPA, VBP1, VCL, VDAC3, VDR, VIM, VIRMA, VPS13A, VPS13C, VPS33A, VRK3, WDFY4, WDHD1, WDPCP, WDR20, WDR27, WDR3, WDR4, WDR43, WDR47, WDR5, WDTC1, WFIKKN2, WFS1, WIPF1, WIPF2, WNK3, WNT6, WRAP73, WRN, WWP2, XAB2, XIRP2, XKR6, XKR7, XPO6, XPR1, XRN1, XRN2, YOD1, ZBTB21, ZBTB33, ZBTB8B, ZCCHC2, ZDBF2, ZDHHC16, ZDHHC4, ZDHHC5, ZDHHC8, ZEB1, ZEB2, ZFAND4, ZFP36L2, ZFPM2, ZFYVE9, ZHX3, ZMYM2, ZMYM4, ZMYND8, ZNF142, ZNF185, ZNF217, ZNF276, ZNF280D, ZNF362, ZNF408, ZNF451, ZNF462, ZNF512, ZNF512B, ZNF518A, ZNF532, ZNF592, ZNF598, ZNF609, ZNF644, ZNF646, ZNF687, ZNF711, ZNF729, ZNF770, ZNF804A, ZNF865, ZNHIT2, ZP3, ZSWIM2, ZUP1, ZWILCH, ZZEF1

Column: 41598_2018_28395_MOESM2_ESM.xlsx-Table_S2-Gene_Symbol
Caption: (p < 0.05) by differentially phosphorylated CIs for EE2 and LNG, respectively (Supplementary Table **S4**)  Supplementary Tables
Genes (127): ABCA1, ABCD4, ABR, ADRA1B, AHI1, ALDOC, AP2M1, APC, APC2, ARHGAP29, ARID1B, BAIAP2L1, BASP1, BBOF1, BCKDHA, BLTP1, CACNA1A, CALM1, CIITA, COL1A1, CREBBP, CSPG4, CSPG5, CSPP1, CXorf65, DCAF13, DIDO1, DNMT1, DOCK1, DPYSL2, DYNC1H1, EIF4G1, ELAVL4, ELFN1, ENO1, EPG5, EPHB4, ESCO2, EXOC3, FBXL6, FCHSD2, FRY, GLS2, GRB10, IQCE, KATNIP, LCOR, LYSMD2, MAP1A, MAP7D1, MAPT, MARK3, MBP, MDM4, MEF2C, MKI67, MOB2, MOGS, MYO5B, MYOM1, NCBP3, NRIP1, NUCKS1, ODAD1, OTOF, PABPC1, PALM2AKAP2, PCDHB3, PDCD5, PKP3, PLXDC2, PLXNB1, PODXL, PTGS2, PTPRJ, RIMS1, RRM2, RTKN2, RYR1, SACK1H, SCG2, SCN8A, SEC61B, SECISBP2, SEMA4A, SEMA4C, SETDB1, SH3RF2, SIN3A, SIX4, SLC24A3, SLF2, SMC6, SNCG, SOCS6, SPEG, SPEN, SPTBN5, SRCAP, SRSF2, STMN1, STOX2, THRAP3, TIMM50, TOM1L2, TPD52L2, TRAPPC1, TRIOBP, TSC2, TTBK2, TTN, UBR4, UCK2, UGT2A3, USP32, USP37, VBP1, VIM, VPS13A, WDTC1, XAB2, XIRP2, ZMYM2, ZMYND8, ZNF598, ZNF711, ZNF770

Column: 41598_2018_28395_MOESM2_ESM.xlsx-Table_S3-Gene_Symbol
Caption: (p < 0.05) by differentially phosphorylated CIs for EE2 and LNG, respectively (Supplementary Table **S4**)  Supplementary Tables
Genes (114): ABCC1, ABCD4, ADRA1B, AHI1, AP2M1, APC, APC2, ARHGAP29, ASTL, BASP1, BBOF1, BLM, BLTP1, CALM1, CEP170B, CEP350, CLSTN1, COL1A1, CSPG4, CSPG5, CSPP1, CTTNBP2NL, DES, DIDO1, DOCK1, DPYSL2, DYNC1H1, EDC4, EEF1D, EIF4G1, ELFN1, ELP4, ENO1, EPG5, EPHB4, EPN1, FBXL6, GLS2, GPR179, GRB10, IQCE, JUNB, KATNIP, KMT2C, LCOR, LYSMD2, MAP1A, MAP7D1, MAPT, MBP, MOB2, MOGS, MTHFD1, MYH6, MYO5A, MYO5B, MYOM1, NEBL, NUCKS1, OC90, ODAD1, ORC1, PABPC1, PALM2AKAP2, PCDHB3, PDCD5, PDE4DIP, PIK3R1, PLB1, PLXDC2, PLXNB1, PODXL, RBL1, RCOR3, RGS14, RIMS1, RNF183, RRM2, RYR1, SCN8A, SDK1, SECISBP2, SETDB1, SH3RF2, SIN3A, SIX4, SLC24A3, SLC25A6, SLF2, SMC6, SPEG, SPTBN5, SPX, SRCAP, SRSF2, STMN1, THRAP3, TOM1L2, TRAPPC1, TRPV1, TSC2, TTBK2, TTN, USP32, USP37, USP9X, VBP1, WDFY4, WDTC1, XAB2, ZMYM2, ZMYND8, ZNF711, ZNF770

Column: 41598_2018_28395_MOESM2_ESM.xlsx-Table_S4-Gene_Symbol
Caption: (p < 0.05) by differentially phosphorylated CIs for EE2 and LNG, respectively (Supplementary Table **S4**)  Supplementary Tables
Genes (161): ABCA1, ABCC1, ABCD4, ABR, ADRA1B, AHI1, ALDOC, AP2M1, APC, APC2, ARHGAP29, ARID1B, ASTL, BAIAP2L1, BASP1, BBOF1, BCKDHA, BLM, BLTP1, CACNA1A, CALM1, CEP170B, CEP350, CIITA, CLSTN1, COL1A1, CREBBP, CSPG4, CSPG5, CSPP1, CTTNBP2NL, CXorf65, DCAF13, DES, DIDO1, DNMT1, DOCK1, DPYSL2, DYNC1H1, EDC4, EEF1D, EIF4G1, ELAVL4, ELFN1, ELP4, ENO1, EPG5, EPHB4, EPN1, ESCO2, EXOC3, FBXL6, FCHSD2, FRY, GLS2, GPR179, GRB10, IQCE, JUNB, KATNIP, KMT2C, LCOR, LYSMD2, MAP1A, MAP7D1, MAPT, MARK3, MBP, MDM4, MEF2C, MKI67, MOB2, MOGS, MTHFD1, MYH6, MYO5A, MYO5B, MYOM1, NCBP3, NEBL, NRIP1, NUCKS1, OC90, ODAD1, ORC1, OTOF, PABPC1, PALM2AKAP2, PCDHB3, PDCD5, PDE4DIP, PIK3R1, PKP3, PLB1, PLXDC2, PLXNB1, PODXL, PTGS2, PTPRJ, RBL1, RCOR3, RGS14, RIMS1, RNF183, RRM2, RTKN2, RYR1, SACK1H, SCG2, SCN8A, SDK1, SEC61B, SECISBP2, SEMA4A, SEMA4C, SETDB1, SH3RF2, SIN3A, SIX4, SLC24A3, SLC25A6, SLF2, SMC6, SNCG, SOCS6, SPEG, SPEN, SPTBN5, SPX, SRCAP, SRSF2, STMN1, STOX2, THRAP3, TIMM50, TOM1L2, TPD52L2, TRAPPC1, TRIOBP, TRPV1, TSC2, TTBK2, TTN, UBR4, UCK2, UGT2A3, USP32, USP37, USP9X, VBP1, VIM, VPS13A, WDFY4, WDTC1, XAB2, XIRP2, ZMYM2, ZMYND8, ZNF598, ZNF711, ZNF770
